Paper: PMC4859408
Source: Rummagene, which extracts columns of genes from supplementary tables. Genes are given as human symbols even where the study used another organism, and not in the table's order.

Column: supp_djv387_14_0536R3_Schirmer_supp_mat_111615.docx-1-Gene
Caption: Supplementary Data
Genes (5): BTRC, DCP1B, IL17F, PRB2, WWOX
